Paper: PMC12781470 (part 2 of 5)
Gene lists read by software from the paper's tables and supplementary files (Rummagene). Names were converted to human gene symbols, whatever the organism studied; row order is not kept.

Column: 13046_2025_3578_MOESM4_ESM.xlsx-Table_S6-Elyada_PDAC_iCAF
Genes (84): ABL2, ADAMTS1, ADH1B, ANXA1, APOE, ARC, BDKRB1, C3, CCDC80, CCL2, CCN5, CEBPB, CEBPD, CFD, CILP, CLU, CPE, CXCL1, CXCL12, CXCL14, CXCL2, CXCL8, DPT, DUSP1, EFEMP1, EMP1, FBLN1, FBLN2, FBLN5, FBN1, FGF7, FOSB, FSTL1, GFPT2, GPRC5A, GPX3, GSN, HAS1, HAS2, IGF1, IGFBP6, IL6, ITM2A, JUND, KDM6B, KLF4, LMNA, MCL1, MEDAG, MFAP5, MGST1, MT1A, MT1E, MT1X, MT2A, MYC, NAMPT, NFKBIA, NNMT, NR4A1, NR4A3, OGN, PI16, PIM1, PLA2G2A, PLAC9, PNRC1, PTGDS, PTX3, RASD1, RGCC, S100A10, S100A4, SGK1, SOCS3, SOD2, SRPX, THBS1, TNFAIP6, TNXB, TPPP3, UAP1, UGDH, ZFP36

Column: 13046_2025_3578_MOESM4_ESM.xlsx-Table_S6-Elyada_PDAC_myCAF
Genes (16): ACTA2, BGN, CALD1, COL10A1, CST1, CTHRC1, GRP, HOPX, IGFBP7, INHBA, MMP11, MYL9, POSTN, TAGLN, TPM1, TPM2

Column: 13046_2025_3578_MOESM4_ESM.xlsx-Table_S6-Hanley_NSCLC_adventitial
Genes (83): ABCA10, ABCA8, ABLIM1, ACKR3, ACKR4, ADD3, AKAP12, AOX1, APOD, BIN1, C16orf89, C1QTNF3, C1R, C3, C7, CADM3, CCDC80, CD34, CFD, CLEC3B, CLU, CNTFR, CPE, CPXM2, CST3, CXCL14, CYBRD1, DCN, EBF1, EFEMP1, ESR1, FAIM2, FAM180B, FBLN1, FBLN2, FGL2, GALNT15, GPNMB, GPRC5A, GSN, IGFBP6, ITM2A, KLF4, LEPR, LMO3, LRRN4CL, MBP, MEDAG, MFAP5, MGST1, MTUS1, MYOC, NDRG1, NPR1, NPY1R, NT5E, NTN4, OGN, OMD, PCOLCE2, PDGFRL, PI16, PID1, PLA2G2A, PODN, PROS1, PTGFR, PTGIS, RGMA, RSPO3, SCARA5, SCN1B, SCPEP1, SERPINF1, SFRP1, SFRP2, SFRP4, SH3BP5, SLPI, TNNT3, TXNIP, UAP1, VIT

Column: 13046_2025_3578_MOESM4_ESM.xlsx-Table_S6-Hanley_NSCLC_alveolar
Genes (91): A2M, ADAM9, ADAMTS8, ADARB1, ADH1B, ANGPT1, AOC3, APLP2, BMP5, BTG1, CAMK2N1, CASS4, CCBE1, CD302, CD82, CDH11, CES1, COL13A1, COL21A1, COL6A5, CRIM1, CSRP1, DKK3, DST, FAT3, FBLN5, FGFR4, FHOD1, FMO2, FMO3, FRAS1, G0S2, GDF10, GPC3, GPM6B, GPX3, GRIA1, HMCN1, INMT, ITGA8, ITIH5, LBH, LIMCH1, LIMS1, LPL, LRRN3, LSAMP, LTBP2, MACF1, MAMDC2, MAOB, MCOLN2, MCOLN3, MFAP4, MYH10, MYO10, N4BP2L2, NEBL, NPNT, NTNG1, OMG, PIEZO2, PLEKHH2, PMP22, PPP1R14A, PRG4, PTGDS, PTGER4, QSOX1, RARRES2, RGCC, RGN, ROBO2, RSPO2, RSPO4, RYR2, SCN7A, SGCA, SLC40A1, SPINT2, SRGN, SVEP1, TBX2, TCF21, TGM2, TIMP3, TMEM108, TMT1A, TRPC6, WNT2, ZYX

Column: 13046_2025_3578_MOESM4_ESM.xlsx-Table_S6-Hanley_NSCLC_myofibroblast
Genes (218): ACTA2, ACTN1, ACTR2, ACTR3, ADAM12, ADAMTS12, AFAP1, ALDH1A3, ANGPTL2, ARL4C, ARPC2, ARPC3, ASPN, BASP1, BCAR1, BCAT1, BGN, BMP1, C12orf75, C1QTNF6, CA12, CALD1, CALU, CAP1, CCL19, CD276, CERCAM, CFL1, CHI3L1, CHN1, CHST11, CHSY1, CILP, CILP2, CMTM3, CNN1, COL10A1, COL11A1, COL12A1, COL18A1, COL1A1, COL1A2, COL3A1, COL4A1, COL4A2, COL5A1, COL5A2, COL5A3, COL6A3, COL7A1, COL8A1, CPXM1, CREB3L1, CTHRC1, CTSB, DSG2, DYNLT1, DYRK2, EGFL6, EGR2, EIF4E2, EIF4EBP1, ENC1, ENO1, ENTPD1, EPS8, EPSTI1, EVA1A, EVI2A, F2R, FAP, FARP1, FAT1, FBXO32, FHL3, FNDC1, FSCN1, FXYD5, GAPDH, GGCT, GJA1, GJB2, GOLM1, GPC1, GPC6, GPR68, GPX7, GREM1, GTF3C6, HAPLN3, HOPX, HTRA1, IGFBP2, IGFBP3, IKBIP, IL7R, INHBA, IRAG1, ISG15, ISLR, ITGA11, ITGA5, ITM2C, KDELR2, KDELR3, KIAA1217, KIF26B, LAMP5, LAYN, LEF1, LGALS1, LOXL2, LPP, LRRC15, LRRC32, MAP4K4, MARCKS, MARCKSL1, MFAP2, MICAL2, MMP1, MMP11, MMP14, MXRA5, MYH9, MYL6, MYL9, NAA10, NET1, NICOL1, NID2, NME1, NOTCH3, NREP, NTM, NXN, OSTC, P3H4, P4HA3, P4HB, PDGFC, PDLIM4, PDLIM7, PFN1, PHLDA1, PHLDA2, PKM, PLAU, PLEKHO1, PLIN3, PLK2, PLN, PLOD1, PLOD2, PMEPA1, PODNL1, POSTN, PPP1R14B, PRDM1, PRELID1, PRSS23, PTMA, PTN, PTPRE, PXDN, RAB13, RAB31, RAI14, RCN1, RGS16, RGS4, RUNX1, RUNX2, S100A16, SDC1, SERINC2, SERPINE1, SERPINH1, SEZ6L2, SHC1, SLC12A8, SLC16A3, SMC4, SMYD3, SNRPB, SPARC, SPATS2L, SPECC1, SPHK1, SUGCT, SULF1, SULF2, SURF4, TAGLN, TDO2, TENM4, TES, TGFBI, THBS2, THY1, TIMP1, TMEM158, TMEM208, TMEM54, TNC, TNFAIP6, TPM2, TPM4, TSPAN5, TUBA1C, TWIST1, TYMP, UNC5B, VCAM1, VCAN, VDR, WDR1, WNT5A

Column: 13046_2025_3578_MOESM4_ESM.xlsx-Table_S6-Henry_Prostate_fibroblast
Genes (123): ADM, AEBP1, AKAP12, AKR1C1, ANXA5, APOD, APOE, ARSG, BNIP3L, BTG3, C1R, C1S, C7, CCDC80, CCK, CCN1, CCND1, CEBPB, CFD, CFH, CLMP, COL6A1, COL6A2, COL6A3, CREB5, CRYAB, CST3, CTSK, CXCL1, CXCL8, DCN, DKK1, DKK3, DNAJB9, DPT, EFEMP1, EMP3, FBLN1, FBLN2, FGF2, FGF7, FGFR1, FST, FSTL1, FXYD6, G0S2, GEM, GPM6B, GPRC5A, GSN, GSTM3, GSTO1, HERPUD1, HSD11B1, HSPA5, IER3, IGF1, IGFBP2, IGFBP5, IGFBP6, IL32, IL33, IL6, INHBA, KCNK1, LAPTM4A, LGALS3BP, LIF, LMO4, LPAR1, LTBP4, LUM, MATN2, MFAP4, MGP, MGST1, MMP2, MPZL1, MT2A, NBL1, OAF, OSBPL8, PCOLCE, PCOLCE2, PDGFRA, PDPN, PID1, PLAT, PLIN2, PLPP3, PRELP, PRRX1, PTGDS, PTGS2, PTN, RARRES1, RARRES2, REEP5, RHOBTB3, RHOQ, RND3, SDC2, SERPINE2, SERPINF1, SERPING1, SFRP1, SFRP2, SLC39A14, SNCA, SOD3, SPOCK3, SPON2, TFPI, TFPI2, THAP2, THBS1, THBS2, TIMP1, TNFAIP6, TNFRSF12A, TWIST2, UAP1, UFM1

Column: 13046_2025_3578_MOESM4_ESM.xlsx-Table_S6-Henry_Prostate_smooth_muscle
Genes (99): ACTA2, ACTG2, ADAMTS1, ADAMTS4, ADIRF, ADRA2A, APOLD1, ATF3, BCAM, BGN, C11orf96, CALD1, CAVIN3, CCDC107, CKB, CNN1, COXFA4, COXFA4L2, CPE, CPM, CREM, CRISPLD2, CRYAB, CSRP1, DES, DSTN, ECRG4, EFHD1, EPAS1, EPS8, FHL1, FLNA, FOXC2, FRZB, FXYD1, GADD45B, GJA4, GPX3, HES4, HSPB1, ID4, IGFBP6, ISYNA1, JUNB, KCNE4, KIAA0040, KLF9, LBH, LGI4, LMOD1, LPP, MAP1B, MAT2A, MFGE8, MT1A, MT1E, MT1M, MT1X, MT2A, MTHFD2, MYC, MYH11, MYL6, MYL9, MYLK, NDUFS2, NOTCH3, NR4A1, PALLD, PCP4, PDGFRB, PDK4, PDLIM3, PLN, PPP1R14A, PTP4A3, RCAN2, RGS16, RGS5, RHOB, RRAD, S100A4, SH3BGRL, SLC25A4, SMTN, SOD3, SORBS2, STEAP4, SYNM, SYNPO2, TAGLN, TCEAL4, TIMP3, TINAGL1, TPM1, TPM2, TPPP3, ZFHX3, ZNF331

Column: 13046_2025_3578_MOESM4_ESM.xlsx-Table_S6-Joseph_Prostate_interstitial
Genes (146): A2M, ADM, AHCYL1, AKR1C1, AKR1C2, ANG, ANXA2, ARL6IP1, ATP1A1, ATP1B1, BTG3, C1R, C1S, C7, CCDC80, CCK, CD24, CD55, CD9, CEBPB, CFD, CHD2, CLDN11, CLMP, CLU, CNN3, COL14A1, CREB5, CRELD2, CSRP2, CST3, CSTB, CTH, CTNNAL1, DCN, DNAJB11, DNAJB9, DPT, DUSP1, EFEMP1, EIF1AX, EIF1B, EMP2, ERN1, ETNK1, FBLN1, FGF2, FNIP2, FTL, FUNDC2, FXYD6, GFPT2, GPRC5A, GPX3, GSN, HERPUD1, HMGA1, HMOX1, HSP90B1, HSPA5, IGF1, IL33, IL6, INSIG1, ITM2A, ITM2B, KCNK1, KDM6B, KLF4, LGALS3BP, LIF, LTBP4, LUM, MANF, MARCKS, MARCKSL1, MATN2, MESD, MFAP4, MGP, MGST1, MMP2, NPC2, NR4A3, NRP2, OGN, PAGE4, PCOLCE2, PGM2L1, PLAUR, PLK2, PNPLA8, PRDX1, PSAP, PTGES, PTGS2, PTN, QSOX1, RAB1A, RARRES1, RARRES2, REEP5, RHOQ, RNASE4, RORA, RPRM, RSPO3, RTN4, RYBP, S100A10, S100A16, S100A2, S100A6, SAT1, SDCBP, SDF2L1, SELENOK, SELENOS, SERPINA3, SERPINF1, SERPING1, SLC16A7, SOD2, SPAG9, SPATS2L, SPOCK3, SQSTM1, SRRM2, SRSF5, SSR4, TACSTD2, TGFBR3, THAP2, THBS1, TMED5, TNFAIP6, TSLP, TUBB2A, TXN, TXNRD1, UAP1, UFM1, UGDH, WSB1, YME1L1, YWHAQ

Column: 13046_2025_3578_MOESM4_ESM.xlsx-Table_S6-Joseph_Prostate_pericytes
Genes (175): ABCC9, ACTG1, ADAMTS1, ADAMTS4, ADAMTS9, ADIRF, ADISSP, ANGPT2, ASAP1, ATF4, ATP5MC2, B2M, BGN, CALD1, CAMK2N1, CD151, CD59, COL18A1, COL1A2, COL3A1, COL4A1, COL4A2, COX4I2, COXFA4L2, CPM, CRIP1, CTSC, CXCL3, CYB5R3, DLC1, EDNRB, EEF1G, EEF2, EFHD1, EIF4A1, EPAS1, EPS8, ESAM, ETS1, FOXC2, FRZB, FSTL3, GAPDH, GJA4, GPX3, H3-3B, HES1, HES4, HIGD1B, HIPK2, HLA-B, HNRNPDL, HSPA1A, HSPB1, ID4, IFITM2, IFITM3, IGFBP7, IL1R1, IL33R, ISG15, ISYNA1, JAG1, JUN, KCNE4, KCNJ8, KLF6, LAMA4, LDHA, LGI4, LPL, MAP1B, MARCKS, MFGE8, MT1A, MT1M, MTHFD2, MYC, MYH9, MYL9, NGF, NID1, NMD3, NME2, NOTCH3, NPTX2, NR2F2, NRP1, PABPC1, PAG1, PALM2AKAP2, PDE3A, PDE8A, PDGFRB, PDK4, PDLIM1, PHLDA1, PI15, PMEPA1, PPDPF, PPP1R14A, PPP1R15A, PROCR, PTMA, PTPN1, RACK1, RASSF1, RBM3, RGS16, RGS5, RNF152, RPL10, RPL10A, RPL12, RPL13, RPL14, RPL17, RPL18, RPL18A, RPL19, RPL27, RPL29, RPL3, RPL31, RPL32, RPL35, RPL36A, RPL37A, RPL39, RPL41, RPL6, RPL7A, RPL8, RPLP0, RPS14, RPS15, RPS16, RPS17, RPS18, RPS19, RPS2, RPS26, RPS28, RPS4X, RPS5, RPS6, RPS7, RPS8, RPS9, RPSA, SEPTIN7, SERF2, SGIP1, SLC25A5, SLC25A6, SNAI2, SPARC, SPARCL1, SPRY2, SRGN, STEAP4, STOM, TCIM, THBD, THY1, TIMP3, TINAGL1, TMSB4X, TPPP3, TUBA1B, TUBB, YBX1, YPEL2, ZBTB38, ZEB2

Column: 13046_2025_3578_MOESM4_ESM.xlsx-Table_S6-Joseph_Prostate_periepithelial
Genes (264): ABL2, ACSL4, ADM, AEBP1, AKAP12, AKR1C1, AMPD3, ANKRD28, ANXA1, ANXA5, APOD, APOE, ARF4, ARL6IP1, ARPC2, ARPC5, ARSG, ATP2B1, ATP6V0C, ATP6V0E1, ATP6V1F, ATP6V1G1, BASP1, BDKRB2, BIRC3, BNIP3, BTG3, BZW1, C1R, C1S, CALU, CAV1, CCN1, CD63, CD82, CDH11, CEBPB, CFD, CFH, CHIC2, CHMP4B, CKS1B, CLEC11A, CLMP, CLN8, CNN3, COL6A2, COL6A3, CRABP2, CSF3, CSGALNACT2, CTSK, CTSL, CXCL1, CXCL8, CYBA, CYGB, CYP1B1, DAB2, DCN, DHRS7, DHRSX, DKK1, DKK3, DNAJB9, DNAJC3, DUSP5, ECM1, EFEMP1, EGFR, EMP3, ENO1, FABP5, FBLN1, FBLN2, FCGRT, FGF2, FGF7, FGFR1, FNDC3A, FOSL1, FOXF1, FST, FSTL1, FTH1, G0S2, GABARAPL2, GEM, GJA1, GLIPR1, GLIS3, GLRX, GNG11, GPM6B, GPNMB, GPX4, GSTM3, GSTO1, GYPC, HEXB, HGF, HLA-A, HLA-C, HMGA1, HSD11B1, ICAM1, IER3, IGFBP2, IGFBP5, IGFBP7, IL32, IL33, IL6, INHBA, INSIG1, ISCU, ISG20, ITM2B, JAK1, KCNK1, KDELR2, LAMP2, LAPTM4A, LARP6, LGALS3, LGALS3BP, LHFPL2, LMAN1, LMO4, LPAR1, LRP1, LTBP4, LUM, MAP2K1, MGLL, MGP, MGST1, MMP14, MMP2, MPC2, MPZL1, MTDH, MYDGF, NAP1L1, NBL1, NFKBIZ, NINJ1, NNMT, NPC2, OAF, OSBPL8, PAM, PAMR1, PAPPA, PDCD5, PDGFRA, PDIA3, PDIA6, PDLIM4, PDPN, PERP, PFDN2, PGRMC1, PID1, PKIG, PKM, PLA2G4A, PLAT, PLAUR, PLIN2, PLTP, PPIB, PRDM1, PRDX1, PRMT1, PRNP, PRRX1, PSAP, PSME2, PTGDS, PTGS2, PTN, RAB18, RAB34, RAB7A, RAMP1, RAP1B, RBM8A, RCN1, RCN3, REEP5, RELB, RGS10, RHOBTB3, RNASEK, RND3, RNF181, RNF24, RTN4, RUNX1, S100A11, S100A13, S100A6, SAT1, SCARB2, SDC2, SDCBP, SEC61B, SEC61G, SEC62, SELENOS, SERP1, SERPINE1, SERPINE2, SERPINF1, SFRP1, SFRP2, SFRP4, SKP1, SLC25A37, SLC39A14, SLC4A7, SMS, SNCA, SNU13, SNX9, SOD2, SOD3, SPCS2, SPG21, SPON2, SRM, SRPX, SRSF9, SSPN, SSR3, SURF4, SYPL1, TAGLN2, TFPI, TFPI2, TGIF1, THBS2, TIMP1, TMED10, TNFAIP2, TNFAIP6, TNFRSF12A, TNIP1, TPBG, TPI1, TRAM1, TSHZ2, TWIST2, TXN, TXNRD1, UBB, UBE2I, UFM1, UGCG, VCAN, VEGFA, WIPI1, YWHAB

Column: 13046_2025_3578_MOESM4_ESM.xlsx-Table_S6-Joseph_Prostate_pSMC
Genes (199): ACTA2, ACTB, ACTG1, ACTG2, ADAMTS4, ADIRF, ALKAL2, ANXA6, ATF3, ATF4, ATP5MC2, ATP5ME, ATP5MG, ATP5MK, ATP5PO, BTF3, BTG2, C12orf75, CALD1, CALM1, CALM2, CALM3, CAVIN1, CCL2, CD151, CD99, CDKN1A, CFL2, CHMP1B, CIRBP, CKB, CLK1, CNN1, COMMD6, COX4I1, COX5B, COX6B1, COX6C, COX7A1, COX7C, COXFA4, CRIP1, CRISPLD2, CSRP1, DES, DSTN, DUSP1, ECRG4, EEF1B2, EIF3E, EIF3K, ELOC, ESD, FHL1, FLNA, FOXC2, FXYD1, GADD45B, GADD45G, GAPDH, GJA4, GLUL, HCFC1R1, HES1, HES4, HSPB1, HSPB6, ID2, ID3, ID4, IFITM2, IFITM3, ISG15, ITGB1, JUNB, KCNE4, KRT18, LDHA, LGALS1, LMCD1, LMOD1, LPP, MAP1B, MAT2A, MGST3, MSRB3, MT-ATP6, MT-CO1, MT-CO2, MT-CO3, MT-CYB, MT-ND1, MT-ND2, MT-ND3, MT-ND4, MT-ND4L, MT1A, MT1E, MT1M, MT1X, MTHFD2, MUSTN1, MYC, MYH11, MYL6, MYL9, MYLK, MZT2B, NAMPT, NDUFB8, NFIA, NME4, OSMR, PALLD, PCP4, PDGFRB, PDLIM3, PDLIM7, PFDN5, PLSCR1, PNRC1, PPDPF, PPP1CB, PPP1R14A, PROCR, PTMA, PTMS, RBM3, RGS16, RPL10, RPL10A, RPL11, RPL12, RPL13, RPL14, RPL18A, RPL19, RPL21, RPL22, RPL26, RPL27A, RPL29, RPL3, RPL30, RPL31, RPL32, RPL34, RPL35, RPL37A, RPL38, RPL41, RPL5, RPL6, RPL7, RPL7A, RPL9, RPLP1, RPLP2, RPS12, RPS14, RPS15, RPS18, RPS24, RPS27, RPS3A, RPS4X, RPS4Y1, RPS6, RPS8, RPS9, S100A4, SELENOW, SH3BGRL, SMDT1, SMTN, STEAP4, SVIL, SYNPO2, TAGLN, TCEAL3, TCEAL4, TCIM, TGFB1I1, TGM2, THBD, TIMP3, TINAGL1, TM4SF1, TMEM176B, TMSB4X, TOMM7, TPM1, TPM2, UQCR11, UQCRB, VIM, VPS29, ZFP36L2, ZNF331

Column: 13046_2025_3578_MOESM4_ESM.xlsx-Table_S6-Joseph_Prostate_vSMC
Genes (220): ACTA2, ADAMTS1, ADAMTS4, ADAMTS9, ADCY3, ADIRF, ADRA2A, AKAP13, ALDH3A2, AOPEP, APEX1, APOLD1, ARHGEF7, ARID5B, ARPC1A, ATP1B3, ATP5MC2, AXL, BAG3, BCAM, BCAS2, BNIP3L, C11orf96, C1QTNF1, CALD1, CAVIN3, CCDC107, CCDC3, CCNH, CD46, CDH6, CDKN1A, CDKN2C, CHORDC1, CHSY1, CLMN, CMSS1, CNST, COL4A1, COX14, COX7A2, COXFA4, COXFA4L2, CPE, CPM, CREM, CRIP1, CRIP2, CRISPLD2, CRYAB, CTH, CTNNB1, CYCS, DBNDD2, DNAJB1, DNAJB4, DSTN, DYNLT3, EEF1B2, EEF2, EIF4B, EPAS1, EPC1, ESYT2, ETS2, FAM107B, FCER1G, FHL5, FILIP1, FOSL2, FOXC1, FOXC2, FRMD4A, FRZB, GABARAPL1, GADD45B, GAPDH, GJA4, GLRX5, GPR4, GUK1, GYG1, H1-10, H1-2, H2AJ, H3-3B, HES4, HEYL, HIPK2, HMGB2, HMGN2, HNRNPA1, HNRNPM, HRH2, HSPE1, IRF2BP2, ISYNA1, ITPKB, JAG1, JUND, KCNE4, KCTD20, KIAA0040, KLF9, LBH, LDHA, LPP, LRRFIP1, MAP3K20, MCAM, MEF2C, MFGE8, MKNK2, MLLT11, MT-ATP6, MT-CO1, MT-CO3, MT-ND1, MT1A, MT1E, MT1M, MT1X, MTHFD2, MUSTN1, MYH11, MYL6, MYL9, MYLK, MYOCD, NDUFA5, NDUFS2, NFIL3, NGF, NOTCH3, NR4A1, NTRK2, OAZ2, ODC1, PABPC1, PAPOLA, PCBP1, PCP4, PDE1A, PDE3A, PDGFA, PDK4, PDLIM5, PDZRN3, PGAP1, PHLDA2, PHLDB2, PIP5K1B, PITPNC1, PLN, PLS3, PNP, PNRC1, POMP, PPDPF, PPP1CB, PPP1R12A, PPP1R3C, PRKAR1A, PRKG1, PRMT9, PSMD12, PTMA, PTP4A3, RAB21, RASSF1, RBM7, RERGL, RGS5, RHOB, RNF152, ROCK1, RPL36A, RPL36AL, RPL41, RPS26, RPS27, RPS28, RPS6, SBDS, SCAND1, SEPHS2, SLC25A4, SLC25A6, SLC38A1, SLC7A2, SLMAP, SMIM12, SNCG, SORBS2, SRL, STARD13, STARD7, STK38L, SYNE2, SYNM, SYNPO2, TAGLN, TINAGL1, TLE1, TMOD1, TOB1, TPM2, TPM4, TSC22D1, TSC22D3, UQCRB, UTRN, WSB1, YBX3, ZBTB38, ZEB2, ZFHX3, ZNF141, ZNF331, ZNF503

Column: 13046_2025_3578_MOESM4_ESM.xlsx-Table_S6-Kieffer_BRCA_C2
Genes (96): ABCA9, ABI3BP, ADAMTSL1, ADH1B, ADH1C, AOX1, BEND6, BMPER, CAPN6, CCDC80, CCL11, CCN5, CD177, CEMIP, CHRDL1, CILP, CLCN4, CNTN3, COL10A1, COL11A1, COL3A1, COL6A3, COL6A6, COMP, CPXM2, CPZ, CST1, CST2, CXCL12, DCHS1, DCN, DIO2, DNM3, DPP4, DPT, EPYC, F13A1, FAT4, FBLN5, FBN1, FGF7, FGL2, FHAD1, FLNC, FLRT2, FNDC1, GABRB2, GALNT12, GALNT15, GAS1, GDF10, GREM1, GRIA3, GXYLT2, HS3ST3A1, HTRA3, IGFL2, ISLR, JCAD, KCNK2, KERA, LAMA2, LIPG, LRRC15, LSP1, MFAP4, NEGR1, NOX4, OGN, OMD, P4HA3, PDGFRA, PDGFRL, PI16, PLA2G2A, PODN, PRDM6, PRICKLE1, PTGFR, PTGS2, PTX3, RSPO3, SCARA5, SEMA3D, SFRP2, SFRP4, SLC1A7, SORCS2, SPON1, STMN2, SYNDIG1, TMEM176B, TNNT3, UST, WNT2, ZFHX4

Column: 13046_2025_3578_MOESM4_ESM.xlsx-Table_S6-Kieffer_BRCA_detox_iCAF
Genes (26): ADH1B, C16orf89, C7, CCL2, CCN5, CHRDL1, CXCL12, CXCL3, CYGB, DCN, FBLN5, FGF7, FXYD1, GDF10, HSPB6, IL6, OGN, PAMR1, PI16, PLA2G2A, PLAC9, PTX3, RSPO3, SLIT3, TNXB, ZBTB16

Column: 13046_2025_3578_MOESM4_ESM.xlsx-Table_S6-Kieffer_BRCA_ECM_myCAF
Genes (39): ADAM12, ASPN, CCDC80, CILP, CILP2, CNN1, COL10A1, COL11A1, COL14A1, COL3A1, COL6A3, COL8A1, COMP, CPXM1, CREB3L1, ELN, FBN1, FIBIN, FNDC1, GRP, GXYLT2, ISLR, ITGBL1, LOXL1, LRRC15, LRRC17, MATN3, MMP23B, NBL1, OLFML2B, P3H1, P3H4, P4HA3, PLPP4, SEPTIN11, SFRP2, SPON1, SULF1, THY1

Column: 13046_2025_3578_MOESM4_ESM.xlsx-Table_S6-Kieffer_BRCA_IFNg_iCAF
Genes (22): ABI3BP, C7, CCL19, CCL2, CCL8, COLEC12, CXCL10, CXCL11, CXCL13, CXCL3, CXCL9, CYP1B1, CYP7B1, EGFLAM, EMILIN1, F10, GGT5, IL34, PLXDC1, RBP5, TNFRSF4, VCAM1

Column: 13046_2025_3578_MOESM4_ESM.xlsx-Table_S6-Kieffer_BRCA_IL_iCAF
Genes (32): C7, CAPN6, CCL2, CCL8, CEBPA, COLEC12, CXCL12, CYGB, DLK1, F10, FBLN5, FMO2, FXYD1, GADD45G, GMFG, IL6, ITM2A, KDM6B, LAMC3, LSP1, NR2F1, PDGFD, PID1, PLPP3, PTGS2, SCARA5, SNAI1, TAC1, TNFRSF10D, VCAM1, VEGFD, ZBTB16

Column: 13046_2025_3578_MOESM4_ESM.xlsx-Table_S6-Kieffer_BRCA_normal
Genes (130): ACACB, ACSM5, ADAMTS5, ADRB1, AGTR1, AKR1C4, ANKRD31, AQP7, ARHGAP6, ASPA, ATOH8, ATP1A2, ATP8B4, BMP5, C1QTNF7, CA3, CAB39L, CADM3, CAVIN2, CCDC69, CD14, CD34, CD36, CDH6, CDHR3, CDHR4, CHRDL1, CIDEC, CLEC3B, COL21A1, COX4I2, CTSG, CYP21A2, CYP3A5, CYP4B1, CYP4F12, CYP4X1, DACT2, DGAT2, DGKB, DNASE1L3, DPY19L2, EBF2, EBF3, ECM2, ESAM, F10, FAM162B, FAM180B, FAM241A, FBLN5, FHL5, FNDC5, FRMPD1, FZD4, G0S2, GDF10, GHR, GPD1, HBA1, HBA2, HBB, HBD, HIGD1B, HRCT1, IL33, KANK3, KCNA2, KCNAB1, KLF2, KRT222, LIFR, LMO3, LRAT, LRP1B, MLXIPL, NEGR1, NOVA1, NPR1, NPY1R, NTN1, NTN4, PCOLCE2, PGM5, PID1, PLIN1, PLIN4, PPARG, PPP1R1A, PRG2, PXDNL, REEP1, RET, S1PR1, SCARA5, SCARF1, SCN4A, SCN4B, SEC14L5, SEMA6C, SERINC4, SGCA, SH2D1A, SLC16A12, SLC19A3, SLC1A2, SLC2A4, SLC7A4, SLC8A1, SMOC1, SPAG17, SPRR2F, STEAP4, TCF7L1, TEF, TNMD, TNNT3, TNXB, TPSAB1, TPSB2, TRHDE, VIPR1, VIT, VSIG10L, VWF, WDR17, WNT11, ZDHHC11, ZNF304, ZNF839

Column: 13046_2025_3578_MOESM4_ESM.xlsx-Table_S6-Kieffer_BRCA_TGFb_myCAF
Genes (27): CILP, COL10A1, COL3A1, COL6A3, COMP, CST1, CST2, EDNRA, ELN, GGT5, HES4, HTRA3, ID4, LAMP5, LOXL1, LRRC17, NKD2, OLFM2, OLFML2B, SEPTIN11, TGFB1, TGFB3, THBS4, THY1, TMEM204, TNFAIP6, TNN

Column: 13046_2025_3578_MOESM4_ESM.xlsx-Table_S6-Kieffer_BRCA_wound_myCAF
Genes (34): ASPN, CCDC80, CCN5, CILP, CILP2, COL11A1, COL14A1, COL3A1, COL8A1, COMP, CPXM2, DCN, DPT, ELN, FBLN2, FIBIN, GAS1, GRP, ID4, IGF1, IGF2, ITGBL1, KERA, MMP23B, NEXN, OGN, OMD, PDGFRL, PTGER3, RARRES2, SFRP2, SFRP4, SMOC2, TMEM119

Column: 13046_2025_3578_MOESM4_ESM.xlsx-Table_S6-Kim_LUAD_COL14A1_matrix_fibroblasts
Genes (5): COL14A1, CYGB, GSN, PI16, PRRX1

Column: 13046_2025_3578_MOESM4_ESM.xlsx-Table_S6-Kim_LUAD_myofibroblasts
Genes (5): ACTA2, ACTG2, MYH11, MYLK, TAGLN

Column: 13046_2025_3578_MOESM4_ESM.xlsx-Table_S6-Kim_Metastasis_signature
Genes (48): ADAM12, AEBP1, ASPN, BGN, CDH11, COL10A1, COL11A1, COL1A1, COL1A2, COL3A1, COL5A1, COL5A2, COL6A3, COPZ2, CRISPLD2, CTSK, DCN, ENTPD4, EPYC, FAP, FBN1, FN1, GREM1, INHBA, ITGBL1, LOX, LRRC15, LUM, MFAP5, MMP11, MMP2, MXRA5, NOX4, NUAK1, OLFML2B, PLAU, POSTN, RAB31, SERPINF1, SFRP4, SPARC, SPOCK1, SULF1, THBS2, TIMP3, TMEM158, TNFAIP6, VCAN

Column: 13046_2025_3578_MOESM4_ESM.xlsx-Table_S6-Lambrechts_NSCLC_C1
Genes (7): ASPN, COL10A1, HTRA3, POSTN, SFRP4, SULF1, VCAN

Column: 13046_2025_3578_MOESM4_ESM.xlsx-Table_S6-Lambrechts_NSCLC_C2
Genes (15): ACTG2, COL18A1, COL4A1, COL4A2, COXFA4L2, EGFL6, GJA4, HIGD1B, LHFPL6, NOTCH3, PDGFRB, PPP1R14A, PTN, PTP4A3, RGS5

Column: 13046_2025_3578_MOESM4_ESM.xlsx-Table_S6-Lambrechts_NSCLC_C6
Genes (25): A2M, ADH1B, AOC3, CCN1, CCN2, CFD, DST, ELN, FHL1, FMO2, G0S2, GPX3, INMT, LTBP4, MACF1, MAMDC2, MFAP4, NPNT, PRELP, PTGDS, SCN7A, SELENOP, TIMP3, USP53, VEGFD

Column: 13046_2025_3578_MOESM4_ESM.xlsx-Table_S6-Lambrechts_NSCLC_C7
Genes (10): ALDH1A3, C3, CCL2, DKK1, NFKBIA, PTX3, SERPINB2, SLC20A1, SOD2, TNFRSF12A

Column: 13046_2025_3578_MOESM4_ESM.xlsx-Table_S6-Muhl_PanTissue_fibroblast
Genes (42): ADAMTS2, BICC1, C3, CCDC80, CD34, CELF2, COL1A1, COL1A2, COL5A1, DCN, DPEP1, DPT, ENTPD2, FBLN1, FBLN2, GFPT2, GSN, HEG1, HSD11B1, HTRA3, IGFBP6, LOXL1, LPAR1, LSP1, LUM, MEDAG, MFAP4, MFAP5, MGST1, MMP2, NAV1, OLFML3, PCOLCE2, PDGFRA, PI16, RNASE4, S100A10, S100A16, SCARA5, SERPINF1, SLC43A3, UGDH

Column: 13046_2025_3578_MOESM4_ESM.xlsx-Table_S6-Muhl_PanTissue_mural
Genes (45): ACTA2, ARHGEF17, ATP1B2, BCAM, CNN1, COX4I2, CSPG4, CYSTM1, DES, EPAS1, ESAM, FILIP1L, FLNA, GJA4, IRAG1, ITGA7, LMOD1, MCAM, MEF2C, MGST3, MOB2, MYH11, MYL9, MYLK, NOTCH3, PCP4L1, PKIG, PPP1CB, PPP1R12A, PPP1R12B, PTP4A3, RASGRP2, RASL12, RBPMS2, RCAN2, RGS4, S1PR3, SNCG, SORBS2, STOM, TAGLN, TINAGL1, TPM1, TPM2, UBA2

Column: 13046_2025_3578_MOESM4_ESM.xlsx-Table_S6-Nicolas_CRC_pericyte_C0
Genes (901): A1BG, A2M, ABCC9, ABI2, ABTB1, ACADVL, ACAN, ACAT1, ACER3, ACO2, ACTA2, ACTN4, ACVRL1, ADA, ADAMTS1, ADAMTS4, ADAMTS9, ADAP2, ADCY3, ADCY4, ADGRA2, ADGRE5, ADGRF5, ADIRF, ADISSP, AFAP1L2, AGRN, AKAP13, ALDOA, ANGPT2, ANKRD10, ANKRD28, ANO1, ANP32A, ANXA11, ANXA6, AOC3, AP2M1, APOLD1, ARF3, ARHGAP1, ARHGAP10, ARHGAP15, ARHGAP17, ARHGAP24, ARHGAP26, ARHGAP29, ARHGAP42, ARHGAP44, ARHGDIA, ARHGDIB, ARHGEF12, ARHGEF17, ARHGEF7, ARID1A, ARID5A, ARPC1A, ARPC2, ARPC3, ARPC5, ASAH1, ASAP1, ASAP2, ASPN, ATG3, ATP1A1, ATP1B3, ATP5F1A, ATP5F1B, ATP5F1C, ATP5F1D, ATP5MC2, ATP5MC3, ATP5MK, ATP5PB, ATP5PD, ATP6V0D1, ATP8B1, AVPR1A, AXL, B2M, B3GNT2, BACH1, BATF3, BAZ1A, BAZ2A, BBX, BCAM, BCAP29, BCAS2, BCL2L1, BCL2L13, BLOC1S1, BRK1, BST1, BST2, BTG1, BUB3, BUD31, C1QTNF1, C1orf21, C1orf54, C3orf70, C5orf24, C9orf78, CA2, CABP1, CACNA1C, CACNA1H, CALD1, CALHM2, CALM1, CALM2, CALM3, CAMK1, CAMK2N1, CAP1, CARD16, CAV1, CAV2, CAVIN1, CAVIN2, CAVIN3, CBR1, CCDC102B, CCDC12, CCDC3, CCDC74A, CCL8, CCNDBP1, CCR10, CCT2, CCT3, CCT5, CCT6A, CCT8, CD163L1, CD248, CD36, CD4, CD40, CD44, CD59, CDC42BPA, CDC42EP1, CDH13, CDH6, CDKN1B, CFH, CFL1, CFL2, CHCHD10, CHN1, CHST2, CHSY1, CHURC1, CISD3, CLIC1, CLK4, CLMN, CLTA, CMC2, CNN3, CNST, COBLL1, COL14A1, COL18A1, COL4A1, COL4A2, COL5A3, COLEC11, COMMD7, COMMD8, COMT, CORO1B, COX14, COX4I1, COX4I2, COX5A, COX5B, COX6A1, COX6B1, COX6C, COX7A1, COX7A2, COX7B, COX8A, COXFA4L2, CPE, CPM, CPNE1, CREM, CRIP1, CRIP2, CRISPLD2, CRK, CRTC3, CSK, CSNK1E, CSPG4, CSRNP3, CSRP1, CSRP2, CTBP2, CTNNA1, CTSC, CYB5R3, CYBA, CYC1, CYCS, CYFIP2, CYGB, CYRIA, CYSTM1, CYTH2, CYTH3, DAAM2, DAB2IP, DARS1, DCLK3, DCTN3, DDAH2, DDIT3, DDX1, DDX24, DDX3Y, DEGS1, DEK, DENND2A, DGKH, DIMT1, DKK3, DLC1, DMD, DMPK, DNAJA2, DNAJB4, DNMT1, DOCK10, DOCK6, DPY19L2, DPYSL2, DSTN, DUSP14, DYNC1I2, DYNLL1, DYNLT3, EBF1, EBF2, ECE1, ECM2, EDNRA, EFHD1, EGFL6, EGFLAM, EHD2, EID1, EIF1B, EIF2S2, EIF3K, ELOVL1, EMC2, ENG, ENPEP, ENTPD1, EPAS1, EPB41L1, EPHX1, EPS8, EPS8L1, ESAM, ESYT1, ETS1, EVA1B, EWSR1, F2R, FAIM, FAM13C, FAM162B, FAM204A, FAM241A, FAM50A, FAT1, FBLIM1, FBLN7, FEZ1, FGD4, FHL1, FHL3, FHL5, FHOD1, FILIP1, FILIP1L, FJX1, FKBP1A, FKBP4, FKBP8, FOXC2, FOXS1, FRMD3, FRMD4A, FRZB, FXYD1, FYTTD1, GADD45GIP1, GAMT, GAPDH, GBGT1, GBP2, GBP4, GGT5, GJA4, GJC1, GLA, GLRX, GLRX5, GLUD1, GMFG, GNAI3, GNB2, GNG11, GPAT2, GPM6B, GPR20, GPR4, GPRC5C, GPSM3, GPX3, GRK5, GSN, GSTK1, GTF2B, GUCY1A2, GUCY1B1, GUSB, GYG1, H2AJ, H3-3A, HAAO, HADHA, HADHB, HAT1, HDAC1, HDAC5, HES4, HEY1, HEY2, HEYL, HIGD1B, HIP1, HIPK2, HLA-A, HLA-B, HLA-C, HLA-E, HLA-F, HMCES, HMGN3, HNRNPF, HNRNPK, HOPX, HPRT1, HRC, HSD17B11, HSPA2, HSPB2, HTATIP2, HTR1F, ICAM2, ID3, ID4, IDH3G, IFI16, IFI27, IFIT2, IFIT3, IFITM1, IFITM2, IFITM3, IFT43, IGFBP2, IGFBP7, IK, IKBIP, IL17B, IL17RE, IL1RAP, IL34, ILK, IMMT, INKA2, INPP4B, INPP5A, IRAG1, ISCA1, ISG15, ISG20, ISYNA1, ITGA1, ITGA3, ITGA4, ITGA7, ITGB1, ITPR1, JAG1, JAK1, KALRN, KCNE4, KCNJ8, KCNMB1, KCNS3, KIAA0040, KLF11, KLF9, KLHDC8B, KLHL23, KNOP1, KPNA2, KRT18, LAMA4, LAMA5, LAMB2, LAMB3, LAMC1, LAP3, LAPTM4B, LARP7, LASP1, LBH, LCP2, LDHB, LGALSL, LGI4, LGMN, LHFPL6, LIMD2, LIMS1, LIN7A, LINGO1, LIPA, LMNA, LOXL2, LPL, LRRC32, LRRFIP1, LRRFIP2, LTBP4, LURAP1L, LYPD1, LYSMD2, LZTS1, MAF1, MAFK, MAGED2, MAGI1, MALSU1, MAP1B, MAP1LC3A, MAP2, MAP2K1, MAP2K3, MAP3K7CL, MAPRE2, MARCKSL1, MCAM, MDH1, MDH2, MED19, MEF2C, MEF2D, MFGE8, MGLL, MGP, MGST3, MICOS13, MIF4GD, MKKS, MLLT6, MMP11, MOB4, MOCS1, MPC1, MPRIP, MRPL15, MRPL32, MRPL36, MRPS18B, MRPS26, MRPS34, MRPS5, MSN, MTCH2, MTHFD2, MTIF3, MTUS1, MVB12A, MYC, MYH11, MYH9, MYL12A, MYL6, MYL9, MYLK, MYO1B, MZT2A, NAB1, NAPA, NASP, NCK2, NCKAP5, NCOA7, NCOR1, NDC80, NDFIP1, NDRG2, NDUFA1, NDUFA12, NDUFA6, NDUFA8, NDUFAF4, NDUFB1, NDUFB10, NDUFB2, NDUFB3, NDUFB5, NDUFS2, NDUFS3, NDUFS6, NDUFS7, NDUFV1, NECTIN1, NECTIN2, NES, NEURL1B, NFASC, NFATC2, NFATC4, NFIA, NFU1, NID1, NID2, NMD3, NOSIP, NOTCH3, NPNT, NR2F2, NREP, NRGN, NRIP2, NRP1, NSL1, NSMCE1, NSRP1, NT5DC2, NTN4, NUCKS1, NUDT4, OAZ2, OCEL1, ODAD3, OLFML2A, OLFML2B, OPTN, OR51E1, OSBPL1A, OSTF1, P2RX4, P2RY14, P3H2, PA2G4, PACSIN2, PAG1, PAMR1, PARD6G, PARM1, PCBP1, PCDH1, PCDH18, PCED1A, PCF11, PDCD10, PDE1A, PDE1C, PDE3A, PDE5A, PDE6D, PDE8A, PDE8B, PDGFA, PDGFRB, PDHB, PDLIM1, PDZD11, PEAK1, PEAR1, PELI1, PELO, PFKP, PFN1, PGF, PHACTR2, PHF5A, PHLDA1, PI15, PLA2G4C, PLAC9, PLCE1, PLCL1, PLEKHA2, PLEKHB2, PLEKHG2, PLEKHH3, PLPPR4, PLS3, PLXDC1, PLXND1, PMEPA1, POMP, POPDC2, POR, PPA1, PPIA, PPM1G, PPP1CA, PPP1R12A, PPP1R12B, PPP1R14A, PPP2R1A, PPP6C, PRKAA1, PRKAR1A, PRKAR1B, PRKG1, PRPF31, PRPF38B, PRR16, PRRT2, PRSS23, PRXL2A, PRXL2C, PSIP1, PSMA2, PSMA3, PSMA5, PSMA7, PSMB2, PSMC2, PSMC3, PSMC5, PSMC6, PSMD12, PSMD4, PSME1, PTEN, PTGIR, PTK2, PTMA, PTP4A1, PTP4A3, PTPRA, PTPRE, PTPRG, PXDN, RAB5C, RAB6B, RAC1, RAD21, RALY, RAN, RAP1A, RAP1B, RAP2A, RAPGEF2, RAPH1, RARB, RASD2, RASGRP2, RASL12, RASSF1, RBBP7, RBCK1, RBM17, RBMS3, RBPMS, RBX1, RCAN2, RCSD1, REEP3, REM1, RERG, RFTN1, RFXANK, RGL3, RGS16, RGS5, RHBDL2, RHOC, RHOG, RHOJ, RHOQ, RILPL2, RNF113A, RNF135, RNF152, RNF5, RNF7, RNH1, ROCK1, ROCK2, RPS4Y1, RPS7, RRAGA, RRAS, RSU1, RTL8A, S100A3, S100A4, S1PR3, SAMHD1, SASH1, SBDS, SCIN, SCML1, SDC2, SDHA, SDHAF3, SELENOP, SELENOT, SELENOW, SEMA4C, SEMA5A, SEMA5B, SEPTIN4, SERPINB6, SERPINI1, SETBP1, SF3B2, SGCE, SGIP1, SH2B3, SH2D3C, SH3BGRL, SH3KBP1, SH3RF1, SIDT2, SKA2, SLAIN2, SLC12A2, SLC25A11, SLC25A25, SLC25A3, SLC25A5, SLC25A6, SLC2A3, SLC40A1, SLC44A2, SLC75A1, SLC7A2, SLC7A5, SLCO3A1, SLIT3, SLN, SMAP2, SMARCB1, SMC4, SMC6, SMIM12, SMOC2, SMTN, SNCG, SNRK, SNRPB, SNW1, SNX6, SOCS2, SOD1, SOD3, SORT1, SP100, SPARCL1, SPEN, SPRY1, SPRY4, SPTBN1, SPTSSA, SRSF10, SSBP2, SSRP1, SSTR2, ST6GALNAC6, STARD13, STAT6, STEAP4, STING1, STOM, SUSD2, SVBP, SYDE1, SYF2, SYNE2, SYNPO2, SYT11, SYTL2, TACC1, TACC2, TAF7, TAGLN2, TAOK3, TBC1D1, TBCB, TBCC, TBX2, TCIM, TDO2, TENT5A, TES, TESC, TFPI, TGFB1I1, THY1, TIMP1, TINAGL1, TIPRL, TJP1, TKT, TLE1, TLE5, TLN1, TMEM108, TMEM11, TMEM165, TMEM204, TMEM273, TMEM47, TMEM59, TMEM74B, TMX3, TNFAIP1, TNFRSF14, TNIP1, TNIP2, TNS1, TNS2, TNS3, TOB2, TPGS1, TPPP3, TRAK1, TRAPPC1, TRIB2, TRIP6, TRMT10C, TRPC4, TRPC6, TRPV2, TSC22D3, TSC22D4, TSPAN12, TSPAN14, TSPAN15, TSPAN3, TUBA1B, TUSC3, TXNDC17, UACA, UBA2, UBE2A, UBE2B, UBE2D2, UBE2E1, UBE2E2, UBE2L3, UGCG, UQCRC1, UQCRFS1, UQCRH, USP16, UTRN, VASN, VASP, VCP, VDAC2, VDAC3, VIM, VPS28, VPS29, WBP11, WDR1, WFDC1, XRCC5, XRCC6, YPEL2, YWHAB, YWHAH, YWHAZ, ZBTB38, ZEB2, ZFHX3, ZMIZ1, ZNF280D, ZNHIT1

Column: 13046_2025_3578_MOESM4_ESM.xlsx-Table_S6-Nicolas_CRC_CAF_C1
Genes (469): ABRACL, ACP5, ACVRL1, ADAM19, ADAMDEC1, ADAMTS12, ADAMTS2, ADAR, AEBP1, AGT, AGTRAP, AHNAK, AHNAK2, AKR1B1, AKR7A2, ANGPTL2, ANKH, ANOS1, ANTXR1, ANXA4, ANXA5, APH1A, APOL1, APOL2, APP, ARAP1, ARL2BP, ARL4C, ARL6IP4, ARL6IP5, ARPC1B, ATOX1, ATP5MF, AUP1, AZIN1, BASP1, BGN, BHLHE40, BICC1, BMP4, BNC2, BPGM, BRD4, BRI3, BTN3A2, C12orf75, C1QTNF6, C1S, C1orf122, C2, C3, CALU, CARD16, CAVIN3, CBX3, CCDC85B, CCL11, CCND1, CD276, CD74, CD82, CDC25B, CDC26, CDH11, CDK2AP2, CDKN2B, CERCAM, CFD, CHD3, CHMP1A, CHPF, CHST12, CISD1, CKLF, CLMP, CLNS1A, CMIP, CMTM3, CNN2, CNPY4, COL10A1, COL11A1, COL12A1, COL1A1, COL1A2, COL27A1, COL3A1, COL5A1, COL5A2, COL6A1, COL6A3, COL7A1, COL8A1, COLGALT1, COPS9, COPZ2, COX7A1, CRABP2, CREB3L1, CST1, CTHRC1, CTSA, CTSB, CTSK, CXCL14, CXXC5, CYBC1, CYGB, DAB2, DCBLD1, DCN, DGCR6L, DIO2, DKK3, DNAJB1, DNM1, DPM2, DPT, DRAM1, DRAP1, DTD1, EEIG1, EFEMP2, EFNB2, EIF2AK2, ELN, EMILIN1, EMP3, ENTPD1, EPDR1, EPSTI1, ERAP2, ERGIC2, ERLEC1, EVA1B, EXT1, F2R, FAM114A1, FAM20C, FAM89B, FAP, FASTK, FBLN2, FBLN5, FBN1, FBXO6, FGD6, FGFR1, FIBIN, FKBP10, FKBP11, FKBP9, FMOD, FOXF1, FSCN1, FSTL1, FUOM, FXYD6, GABARAP, GABARAPL1, GAS7, GDE1, GGCT, GLMP, GLT8D2, GOLIM4, GOLM1, GOLM2, GOLT1B, GPC6, GPNMB, GPR137, GPR68, GPX4, GPX7, GPX8, GREM1, GSTT2B, GUCD1, GUCY1A1, GULP1, HACD4, HAPLN3, HDGF, HEBP2, HES1, HLA-DRB1, HLA-E, HOPX, HOXA10, HSBP1L1, HSD17B14, HSD3B7, HSPG2, HSPH1, HTRA1, HTRA3, IAH1, ID1, IER3IP1, IFI27L2, IFI35, IFI44, IFI6, IGF2, IGF2BP2, IGFBP5, IGFBP6, IL15RA, IL32, IRF1, IRS1, ISCU, ISG15, ISLR, ISOC2, ITGA11, ITGB5, JTB, KDELR3, KIAA0930, KIAA1755, KLF6, KLRD1, KRT10, KRTCAP2, KXD1, LAMTOR2, LAMTOR4, LAP3, LEF1, LEPROTL1, LGALS3, LGALS9, LIMK1, LOX, LOXL1, LRP1, LRP10, LSAMP, LSM10, LTBP4, LUM, LUZP1, LXN, LY6E, LY96, MAB21L2, MAF, MAGED1, MAP2K2, MARCKS, MARVELD1, MBD2, MCRIP1, MDFIC, MEIS2, MFAP2, MFAP4, MGAT1, MICALL2, MICOS10, MITF, MLXIP, MMP1, MMP11, MMP14, MMP2, MMP23B, MRAS, MRC2, MRGPRF, MRPL23, MRPL41, MRPS6, MXRA5, MXRA7, MXRA8, MYO1E, NBL1, NCOR2, NECAP2, NFIC, NHERF2, NICOL1, NKX2-3, NME4, NPC2, NR2F1, NREP, NTAN1, NTM, NUPR1, OAF, P3H3, P3H4, PARP14, PDGFC, PDLIM2, PDLIM4, PDPN, PERP, PET100, PFDN4, PHLDA3, PIGR, PITX1, PKIG, PLAAT4, PLBD2, PLD3, PLPP4, PLPP5, PLXDC2, PMEPA1, PMP22, PMVK, PODNL1, POSTN, PPIC, PPP1CC, PRAF2, PRDM1, PREB, PRMT2, PRR5L, PRRX1, PSMB8, PSMB9, PSMG3, PTGER3, PTK7, PTN, PYCARD, PYCR1, RAB31, RAB34, RALA, RARRES1, RARRES2, RCN3, REEP5, REG1A, REX1BD, RFTN1, RGCC, RGS3, RHBDD2, RIN2, RND3, RNF213, ROBO1, RPS26, RRBP1, RUNX1T1, S100A13, S100A4, S100A6, SAMD11, SCARB2, SCARF2, SDF4, SELENOH, SERINC5, SERPINE2, SERTAD4, SFRP4, SGCB, SHISA5, SLC35B2, SLC35H1, SLC39A13, SLC6A6, SMIM19, SNED1, SOX4, SPATS2L, SPG21, SPHK1, SPIN1, SPOCK1, SPON2, SRM, SSC5D, SSNA1, SSPN, STARD10, STAT1, STAT2, STEAP1, STMN3, STMP1, STRA6, STX5, SULF1, SULF2, SUMO3, SVIL, SYNDIG1, TADA3, TAFA1, TAP1, TAPBP, TARS3, TAX1BP3, TBC1D16, TCF21, TCIRG1, TGFB1, THBS2, THY1, TIMP2, TIMP3, TMEM109, TMEM119, TMEM126B, TMEM140, TMEM158, TMEM176A, TMEM176B, TMEM183A, TMEM204, TMEM208, TMEM222, TMEM243, TMEM258, TMEM263, TMEM9B, TNC, TNFRSF14, TNFSF13B, TNS3, TP53I13, TP53I3, TPST1, TRAM1, TRIM22, TSHZ2, TSKU, TSPAN4, TSPAN8, TTC3, TTYH3, TWIST2, TYMP, UBE2L6, UBXN6, UQCC2, UQCR11, UROS, VAT1, VCAN, VEGFB, VEZT, VGLL4, VTI1B, WARS1, WDR45B, WNT2, WNT2B, WWTR1, YBX3, YIPF2, YIPF3, YKT6, ZEB1, ZFAND2A, ZFP36L2, ZNF706
